Gene lists read by software from the paper's tables and supplementary files (Rummagene). Names were converted to human gene symbols, whatever the organism studied; row order is not kept.

Genes (8): C12orf57, C2, C3, C4A, C5, C6, C7, C9
Column: materials-15-01076.nxml--Family
Caption: visually unattractive for the market. The results of the colourimetric test are shown in **Table 8**  Colour coordinates (red, green and blue) of the families of ceramics conformed with different percentages of contaminated water and distilled water as mixing water (20% on clay mass)C0C1C2C3C4C5C6C7C8C9C10

Paper: PMC8838268
